Source: Rummagene, which extracts columns of genes from supplementary tables. Genes are given as human symbols even where the study used another organism, and not in the table's order.

Genes (11): ATRX EZH2 FMR1 KDM5C KMT2D MECP2 NSD1 RPS6KA3 SRCAP TWIST1 UBE3A
Column: 13059_2019_Article_1753.nxml--Gene_s_involved
Caption: that we could access and for which genome-wide DNA methylation data was available (Table **1**)  Overview of the developmental disorders that were included in the screening (total N = 367) after quality control (QC) and filtering (see the “Methods” section and Fig. 1a)UBE3A–ATRXKDM5CRPS6KA3SRCAPFMR1KMT2DPTPN11, RAF1, SOS1MECP2TWIST1NSD1EZH2

Genes (14): ATRX EZH2 FMR1 KDM5C KMT2D MECP2 NSD1 PTPN11 RAF1 RPS6KA3 SOS1 SRCAP TWIST1 UBE3A
Column: 13059_2019_1753_MOESM2_ESM.tsv--Gene
Caption: access and for which genome-wide DNA methylation data was available (Table 1, Additional file **2**)  Information for the samples with developmental disorders (cases) that were included in the main screen (N = 367). (TSV 216 kb)

Paper: PMC6693144
